Paper: PMC3285901
Gene lists read by software from the paper's tables and supplementary files (Rummagene). Names were converted to human gene symbols, whatever the organism studied; row order is not kept.

Column: v1.xml-Table_4-Gene
Genes (12): MSH3, MSH6, RAD52, MCM8, HAT1, BRCA1, RAD21, MSH2, MLH1, BRCA2, BLM, TIMELESS

Column: v1.xml-Table_5-A_Dysregulation_of_direct_p53-target_genes_in_response_to_2NP_in_old_animals
Genes (16): COL18A1, RB1, SERPINE1, RABGGTA, RPS27L, EGFR, PML, COP1, SLC38A2, ODC1, PCNA, GPX1, TP53INP1, CCNG1, BAX, PLK3
